Paper: PMC12138273
Source: Rummagene, which extracts columns of genes from supplementary tables. Genes are given as human symbols even where the study used another organism, and not in the table's order.

Column: ALZ-21-e70276-s003.csv--Unnamed_1
Genes (676): A1BG, A2M, ABI3BP, ACE, ACTB, ACTN1, ACTN4, ACTR3, ACY1, ADA2, ADAMDEC1, ADAMTS13, ADAMTSL2, ADAMTSL4, ADGRF5, ADGRG6, ADGRL4, ADIPOQ, AFM, AGA, AGT, AHCY, AHNAK, AHSG, AHSP, AK1, ALAD, ALB, ALCAM, ALDH1A1, ALDOA, ALDOB, ALPL, AMBP, ANG, ANGPTL3, ANGPTL6, ANGPTL8, ANPEP, ANXA5, AOC3, APCS, APEH, APMAP, APOA1, APOA2, APOA4, APOB, APOC1, APOC2, APOC3, APOC4, APOE, APOH, APOL1, APOM, APP, ARHGAP1, ARHGDIB, ARPC1B, ARPC2, ART3, ASGR2, ASL, ATF6B, AXL, AZGP1, B2M, B3GNT2, B3GNT8, B4GALT1, B4GAT1, BCAM, BCHE, BLMH, BLVRB, BMP1, BPGM, BST1, BTD, C1QA, C1QB, C1QC, C1R, C1RL, C1S, C1orf56, C2, C3, C4A, C4B, C4BPA, C4BPB, C5, C6, C7, C8A, C8B, C8G, C9, CA1, CA2, CA3, CALM3, CALR, CAMP, CANX, CAP1, CAPN1, CAT, CAVIN2, CBLN4, CCN2, CD109, CD14, CD163, CD248, CD44, CD55, CD58, CD59, CD5L, CD93, CDH1, CDH11, CDH13, CDH17, CDH2, CDH5, CDH6, CDHR5, CES1, CES2, CETP, CFB, CFD, CFH, CFHR1, CFHR2, CFHR3, CFHR5, CFI, CFL1, CFP, CHAD, CHGA, CHI3L1, CHIT1, CHL1, CILP, CILP2, CKM, CLEC3B, CLIC1, CLU, CNDP1, CNTN1, CNTN3, CNTN4, COL11A2, COL12A1, COL15A1, COL18A1, COL1A1, COL1A2, COL5A1, COL6A1, COL6A2, COL6A3, COLEC10, COLEC11, COLEC12, COMP, CORO1A, CORO1C, COTL1, CP, CPA1, CPB2, CPD, CPM, CPN1, CPN2, CPQ, CR1, CRHBP, CRISP3, CRTAC1, CSF1R, CSPG4, CST3, CTBS, CTHRC1, CTSB, CTSD, CTSF, CTSH, CTSL, CTSS, CTSZ, CTTN, DBH, DCBLD2, DCD, DDT, DKK3, DPEP2, DPM3, DPP3, DPP4, DSC1, DSC2, DSC3, DSG2, ECM1, ECM2, EFEMP1, EFNA1, EGFR, EIF5A, EMILIN2, ENG, ENO1, ENPEP, ENPP2, ENTPD5, EPHA1, ERAP1, ERAP2, ERP44, EXT1, EXT2, EXTL2, EZR, F10, F11, F12, F13A1, F13B, F2, F5, F7, F8, F9, FABP1, FABP3, FABP4, FABP5, FAH, FAM20C, FAM3C, FAP, FAT1, FAT4, FBLN1, FBLN2, FBN1, FCAMR, FCGBP, FCN1, FCN2, FCN3, FCRL5, FERMT3, FETUB, FGA, FGB, FGFR1, FGG, FGL1, FGL2, FLNA, FLNC, FLT4, FN1, FSTL1, FTL, FUCA1, FUCA2, GALNT1, GALNT2, GALNT5, GALNT6, GALNT7, GANAB, GAPDH, GBE1, GC, GDI2, GFRA2, GGH, GKN1, GLIPR2, GM2A, GNPTG, GOLM1, GOT1, GP1BA, GP5, GPI, GPLD1, GPT, GPX3, GRN, GSN, GSR, GSS, GSTO1, GXYLT1, GZMM, H6PD, HABP2, HBB, HEG1, HEXB, HGFAC, HMBS, HMCN1, HMCN2, HP, HPD, HPX, HRG, HSP90AA1, HSP90B1, HSPA1B, HSPA4, HSPA5, HSPA8, HSPG2, HTRA1, HYOU1, ICAM1, ICAM2, ICAM3, ICOSLG, IDH1, IGDCC4, IGF2, IGF2R, IGFALS, IGFBP1, IGFBP2, IGFBP3, IGFBP4, IGFBP5, IGFBP6, IGFBP7, IGLL5, IL13RA1, IL1R2, IL1RAP, IL6R, IL6ST, INHBC, INHBE, ISLR, ITGA1, ITGA2, ITGA5, ITGAL, ITGB1, ITGB2, ITGB3, ITIH1, ITIH2, ITIH3, ITIH4, JAG1, KIT, KLKB1, KNG1, KRT1, KRT10, KRT2, KRT9, L1CAM, LAMA2, LAMB1, LAMB2, LAMC1, LAMP1, LAMP2, LASP1, LBP, LCN2, LCP1, LDHA, LDHB, LDLR, LGALS1, LGALS3BP, LGALSL, LILRA3, LIMS1, LIPC, LIPG, LMAN1, LMAN2, LPA, LPL, LRG1, LRP1, LSAMP, LTA4H, LTBP2, LTF, LUM, LYPD3, LYVE1, LYZ, MAN1A1, MAN2A1, MANBA, MARCO, MASP1, MASP2, MBL2, MCAM, MDH1, MEGF8, MERTK, MET, MGAT1, MGAT2, MINPP1, MMP2, MMP9, MMRN1, MMRN2, MPO, MPST, MRC1, MRC2, MSN, MST1, MTPN, MYH9, MYL1, MYOC, NAGLU, NAGPA, NCAM1, NCAM2, NEGR1, NELL2, NENF, NID1, NIF3L1, NME2, NME3, NOMO2, NOTCH1, NOTCH2, NOTCH3, NPC2, NQO2, NRCAM, NRP1, NSFL1C, NUCB1, OAF, OGN, OIT3, OLFM2, OLFML3, OMD, OSMR, P4HB, PAM, PAPLN, PARK7, PARVB, PCDH1, PCDH12, PCDH18, PCDHGC3, PCMT1, PCOLCE, PCOLCE2, PCSK9, PCYOX1, PDCD6IP, PDGFRB, PDIA3, PDIA4, PDLIM1, PEAR1, PEBP1, PEBP4, PECAM1, PEPD, PF4, PFN1, PGD, PGK1, PGLYRP2, PGM1, PI16, PIGR, PIK3IP1, PKD1, PKHD1L1, PKM, PLA2G15, PLA2G7, PLEK, PLG, PLIN3, PLTP, PLXDC2, PLXNB1, PLXNB2, PLXND1, PM20D1, PNLIP, PNP, PODXL, POMGNT1, PON1, PON3, PPBP, PPIA, PPIB, PPIC, PRCP, PRDX1, PRDX2, PRDX6, PRG2, PRG4, PRKCSH, PROC, PROCR, PROS1, PROZ, PSAP, PSMA1, PSMA3, PSMA4, PSMA5, PSMA7, PSMB1, PSMB3, PSMB6, PSMB7, PSME1, PTGDS, PTK7, PTPRC, PTPRF, PTPRG, PTPRK, PTPRM, PTPRZ1, PVR, PXDN, PYGL, PZP, QSOX1, QSOX2, RARRES2, RBP4, RECK, RELN, RNASE1, RNASE4, RNASET2, RNH1, ROBO4, RSU1, RTN4RL2, S100A4, S100A6, S100A8, S100A9, SAA1, SAA4, SBSN, SDK1, SELENBP1, SELENOP, SELL, SEMA3A, SEMA4B, SEMA7A, SERPINA1, SERPINA10, SERPINA11, SERPINA3, SERPINA4, SERPINA5, SERPINA6, SERPINA7, SERPINB1, SERPINC1, SERPIND1, SERPINF1, SERPINF2, SERPING1, SEZ6L, SH3BGRL, SH3BGRL3, SHBG, SIGLEC14, SIRPA, SLC38A10, SLC3A2, SLPI, SMPDL3A, SNCA, SNED1, SOD1, SOD2, SPARC, SPARCL1, SPINT1, SPON1, SPP2, SSC5D, ST6GALNAC1, STAB1, SUSD5, SVEP1, TAGLN2, TALDO1, TBCA, TCN1, TCN2, TF, TFPI, TFRC, TGFB1, TGFBI, TGFBR3, TGOLN2, THBS1, THBS2, THBS4, TIE1, TIMP1, TIMP2, TKFC, TKT, TLN1, TMEM132C, TMSB4X, TNFRSF10C, TNN, TNXB, TPI1, TPM3, TPM4, TREH, TRHDE, TXN, TXNDC5, UBA1, UMOD, USP14, VASN, VASP, VCAM1, VCL, VCP, VNN1, VSIG4, VTN, VWF, WARS1, WDR1, XPNPEP2, YWHAE, YWHAG, YWHAZ, ZYX
